Paper: PMC4163531
Gene lists read by software from the paper's tables and supplementary files (Rummagene). Names were converted to human gene symbols, whatever the organism studied; row order is not kept.

Column: v1.xml-Table_1-Target
Genes (16): BCL2L1, BCL2L11, BIN1, CASP2, CASP9, CCND1, CD44, DFFA, ENG, FN1, MAPT, MKNK2, MST1R, RPS6KB1, SLC39A14, TEAD1

Column: v1.xml-Table_2-Interacting_partner
Genes (8): MDM2, PIAS1, PTPA, RPL5, RRP1B, SNRNP70, TOP1, UBE2I
